Paper: PMC6205533
Gene lists read by software from the paper's tables and supplementary files (Rummagene). Names were converted to human gene symbols, whatever the organism studied; row order is not kept.

Column: cmar-10-4747.nxml--Downregulated_miRNAs
Caption: using Cytoscape software, we screened out the top 25 hub nodes according to degree (**Table 3**)  Hub genes identified in the PPI networksGene symbolPRDM10PHLPP2PIK3CBH2AFXCALM3POLR2FHSPA5DICER1ACTG1BTRCMDM2CDKN1AHNRNPUHNRNPA1ATMFZR1FUSIGF1RBCL2L1ARF1ACTRT3NR3C1MYH9SNRPEPOLQ
Genes (25): CALM3, CCND1, CDC27, CDKN1A, CREB1, CUL3, CXCL8, CYCS, DNAJC10, ELOC, ESR1, FOXO1, FYN, HSPA5, IGF1R, MAPK1, PARP1, PPP2CA, PRKACB, RPS6KB1, SEC61A1, TGFBR2, UBE2V1, UBE2V2, WWP1

Column: cmar-10-4747.nxml--Unnamed_2
Genes (25): ACTG1, ACTRT3, ARF1, ATM, BCL2L1, BTRC, CALM3, CDKN1A, DICER1, FUS, FZR1, H2AX, HNRNPA1, HNRNPU, HSPA5, IGF1R, MDM2, MYH9, NR3C1, PHLPP2, PIK3CB, POLQ, POLR2F, PRDM10, SNRPE
